Paper: PMC7970274
Source: Rummagene, which extracts columns of genes from supplementary tables. Genes are given as human symbols even where the study used another organism, and not in the table's order.

Column: mmc1.docx-4-Unnamed_0
Caption: Supporting Information File 3.3.2021Supplemental File. Protocol Schematic, pGz Platform, Behavioral Scoring Criteria and ARRIVE Guidelines Checklist.This file contains a pictorial schematic of the two protocols used in the study, a schematic of the platform to impart whole body periodic acceleration (pGz) in animal models along with detailed description on the characteristics of the motion platform. The document also contains the expanded Behavioral Scoring Criteria in Mice, amended to include stool quality criteria, a maximal worse score is 32. Information on euthanasia methods and animal attrition for all experiments. A graph showing the effects of pGz and Nitric Oxide Inhibition using L-NAME. on normal cardiomyocytes contractile function. The uncropped images of blots from Figures3 and 4, along with a description of the methodology. A table also contains ARRIVE Guideline Checklist for animal research reporting for in vivo experiments
Genes (6): IL10 IL6 GAPDH NOS3 NOS1 TNF
